Paper: PMC7326039 (part 3 of 3)
Gene lists read by software from the paper's tables and supplementary files (Rummagene). Names were converted to human gene symbols, whatever the organism studied; row order is not kept.

Column: Table_1.XLSX-Total_circRNAs_DCC-Gene
Caption: levels of expression between the tumor grades (set “differentially relative expression of circular RNAs,” **Supplementary Table 1**)  Click here for additional data file
Genes (2332): PKD2, PCNX1, TOX3, WWC3, PLCE1, NIPSNAP2, ATRNL1, PSME3IP1, CNST, SETD5, ETS1, KCTD3, FASTKD1, SMG1, ROCK1, FERMT1, ZCCHC4, CEACAM16, FXR1, CYSTM1, RBL2, ZNF350, ZC3H7A, PTPN12, CEPT1, ATP2C1, DNAJC16, CDC42BPA, RABGAP1L, SLC25A24, GFOD2, BICD1, CEP20, TIMMDC1, CEP112, GPATCH2L, VPS13A, SCUBE2, DNAJB12, SMYD3, LBR, TRIM33, LPAR3, PRKAA1, TLK1, CACUL1, SRFBP1, PNN, SHANK2, CIRBP, NRIP1, ARHGAP10, TASOR2, TRIO, SELENOI, ADGRL2, BBX, ZNF567, NUDT4, MAGI2, TMTC2, GARRE1, FCHSD2, SCFD1, HLCS, CTBP1, MESD, SNRK, STK33, ATAD2, YTHDF1, RHBDL2, HNRNPU, TCEA3, PTBP3, LDLRAD3, SCAPER, PRKD3, LUC7L3, DGKH, NUP50, KDM8, CERS6, NOPCHAP1, MAPK10, PTPRM, DRC8, PPP2R3C, EXOSC1, ALDH1A2, SANBR, VPS35L, AFF2, HSPA9, PUM1, EXOC1, ANKRD26, OXR1, ZGRF1, ZBTB11, R3HDM1, NEK1, DNTTIP2, PAPPA2, ATP9B, POLH, ASPH, ZNF250, HAT1, KHDRBS1, ORC2, HPRT1, ODF2L, TSLIG1, NUFIP2, CCDC134, EMB, APBB1IP, MFSD2A, ICA1, CDC14B, PDCD11, SFMBT2, PRIMPOL, STAT2, CCT2, CCNY, NHSL1, NIPAL3, ST3GAL5, TTC7B, FHAD1, REL, ERI3, FREM2, CDK13, CDK8, CSDE1, NBEAL1, ZFX, MAPK8, IL20RB, VCL, PPA2, TBC1D12, RNF19A, ZNF609, SLC9D1, CARNMT1, INTU, SLC35D2, NUP160, SGPL1, ECT2, ZNF577, KANK1, COG5, DNA2, C1GALT1, DMKN, RFX7, ZFAT, FCSK, BMP2K, ARID1A, TANC2, NOLC1, SWT1, PPIL2, ZFYVE1, FGD6, DHX36, GOLGA4, MBNL1, SPG21, TMPRSS2, RBM27, COPS4, CDK7, RANGAP1, ADAM2, CGAS, NCOA4, ICE2, UTP20, ZNF586, B4GALT6, B4GALT5, GTF2H2C, SKA3, ACTR3C, GPR137B, DBP, EYA3, ORC5, RPL14, ZNF215, TARBP1, ANKRD36C, DNAAF11, ASH2L, SAMD4A, KLHDC4, CCDC40, WDR89, CCDC146, TPX2, PDS5A, TNFRSF10B, GCC2, EXOC6B, ACVR2A, MNAT1, ZNF766, TRMU, SORL1, ATP9A, CFAP47, GPATCH1, TRPC1, AAGAB, TMEM268, UBE2G1, ZNF79, UBP1, TNIK, BDP1, SPPL2A, ASAP1, RERE, XYLT1, HNRNPC, KTN1, WDR20, DNAJC1, SON, CDCP1, GALK2, TAMM41, PUM2, ACOXL, ZNF438, TEX2, ARHGAP29, MSH3, PPP2R2D, ATAD2B, CFAP161, MTA3, AMZ2, TRAPPC9, PUS7L, NAPB, RABEP1, PPIA, CANX, SPATA6, NSUN6, SLC14A1, ATP5PD, TERF2, FBXO25, RRM2B, HYCC1, DRAM1, PCSK6, DCLK2, SLF2, GMIP, DNAI4, ENC1, CHD6, ALMS1, ADD3, STT3B, ATP6V0A1, SLC19A2, PPP2R3A, EPHB4, H2AZ2, ENGASE, WDR7, YIPF6, FAM177A1, KIF2C, PBX4, CATSPERB, UXS1, FGGY, GAPVD1, XRN1, GDA, FAM120B, TSPAN15, GALNT7, STK3, FARS2, WASHC2A, PSPC1, CNTRL, PCNT, ENOSF1, TRAF5, GON4L, GLRX3, MPZL1, ANO10, GRIP1, VDAC3, DAPK1, STYXL1, RNF214, ZNF394, LRBA, CSTF3, HMGCS2, DROSHA, TMTC3, CWF19L2, TARS2, NCOA3, CDKL4, LMBRD1, SYNRG, CLIP1, ZNF277, KATNAL2, NR2C2, SMC4, PRDM5, ATP6V1D, FAM117B, TOP6BL, SLC6A6, MPP1, METTL25, FRYL, PLEKHH2, CDH1, MTNAP1, ZFP57, ALAS1, SFXN4, INPP4B, ACTR10, PRR14L, ILF2, CNTN3, ZCRB1, PADI3, TRIM35, DGKD, LMTK2, ZKSCAN1, AFG3L2, LCORL, QTMAN, PIK3R1, ZCCHC17, ZNF292, YME1L1, PIP5K1C, RCL1, PDIA4, GLE1, RAB3GAP2, PDAP1, KRIT1, KDM1A, BUD23, EED, GRAMD4, CAPRIN1, USO1, MMD, NEIL3, COA1, TADA2A, PDHX, UTP4, PREX2, COL24A1, MID2, FAIM, RPRD1A, HIPK2, CD53, HOMER1, PSMA7, SH3RF1, PFKP, TTLL7, NFIB, SNX14, PHF8, HORMAD1, POLB, ARF4, NAPG, STXBP4, PTGES3, CEP70, USP14, PTPRT, MTSS1, STK39, RAB6A, TAX1BP1, NUDC, TMEM209, CDKAL1, AKR1A1, MCCC2, CEP72, FANCL, ZNF124, GDAP2, RSU1, ABCG2, PRPSAP1, DST, GTF2F2, PRUNE2, ZNF800, NOL10, SETD7, FKBP8, SFI1, ATXN1, NRXN3, SPTBN5, MGST2, SUPT5H, PTPRQ, RASA2, GTF2E1, SRGAP2, ZNF91, TOM1L1, HIF1A, AFF4, SNX6, ESYT2, USP7, SCAP, CORO1C, GTF2H2, CCZ1, CAPZA1, SP3, NLGN4Y, UMAD1, SCYL2, ATF7IP2, GSE1, ZNG1F, PPP2R5A, TRIT1, ITPKC, TOGARAM1, PRMT5, PABPC1, TMED2, MID1, IGF2BP3, KPNB1, CARD6, RAB4A, ODR4, TLE2, CREBRF, XKR9, ZNF236, TCF12, AMOTL1, MED13, TMEM131, RHOF, TMLHE, PRP4K, RNGTT, FAN1, POLA1, TET1, HADHB, DEPDC5, RAB2A, UCK2, HM13, IARS1, USP48, NUP88, BCAS1, VPS13B, TUBGCP3, LRP11, ACTR6, SLC8A1, CNOT6, TRERF1, TUT4, MYO9B, PDE3B, ZNF638, USP10, GIN1, HEATR5B, PSD3, ARHGEF19, TTLL1, SSH2, THADA, ANK3, MTHFD2L, PLEKHM3, GLI3, EIF2A, GART, CUL3, MYO19, ANKIB1, PLA2G4A, TMEM116, DEF6, AP3S1, PTPN2, OGDH, DIPK2A, CCDC88C, AFG2A, TNS4, MEIS3, TXNRD1, PSMD1, SLC12A2, GOLM2, PIAS2, STRN3, PIK3C3, COPG1, KDM4B, GOLGA1, RPH3AL, TOPBP1, DDX6, DNAJC2, PMS2, NBAS, MCTP2, FNBP4, SGMS1, RFC1, YPEL2, SKIL, USP34, BAZ2B, SMTN, DNAJA2, ME1, ESCO1, ATOSA, EWSR1, JMJD1C, TSN, IFNGR2, SEC31A, BZW2, CATSPERE, DYNC1LI2, BACE2, SQLE, APLF, ACADM, MET, SEPTIN10, MCM3, N4BP1, PRPSAP2, NCAPG, TNK2, WDFY1, ECD, MYO3B, SEC11A, VPS37A, ATXN10, MFSD8, DUSP4, TPCN1, PPARG, OFD1, CCDC60, RMND5A, LAPTM4B, EIF3C, DIP2C, MITD1, OS9, ZNF66, MYH11, RPS6KA6, AKAP10, DNAAF5, SAFB, USP53, SETD2, PXYLP1, SDK1, GGPS1, SATB2, DHPS, MYO5B, LPAR1, MLH3, GRHPR, DDX60L, RABGAP1, GRHL1, REXO4, SENP1, PLD1, SH3D19, LARP4, CTNNA1, CDR2, USP3, PAFAH1B2, PSMC3, SH3PXD2A, SIK3, WDR86, FANCC, LYPLA1, PDE10A, MARCHF7, SOAT1, MRPL47, URI1, AXL, MTMR3, PIAS1, AIFM2, METTL3, TET2, ARFGEF2, AFF1, RELCH, ZC3HC1, ARHGAP26, VPS8, ABCA13, CLEC16A, CATSPERT, CYP4F12, UNC13B, TANK, PHF20L1, RTN4, SIPA1L1, LIN54, GUCY1A2, STAG1, GCAT, MYCBP2, RSF1, ARHGAP12, MYO9A, RBBP4, MAPK9, KIAA0319L, NECTIN3, DMXL2, ITSN2, FGFR2, PHLDB2, SPATA7, IQGAP1, UGCG, TXNDC11, IP6K2, MKRN2, UHRF2, POLE2, AKAP7, IGSF11, LARGE1, AGK, C2orf42, MED13L, FMNL2, FOXO1, BRWD3, COP1, ERBIN, COX5A, CCZ1B, PTPN4, ZNF525, RPL19, DIS3L2, DNAJC15, NFAT5, MDN1, PLEKHA7, ZNF483, GAS2, TIPARP, MKS1, HUWE1, VAPA, CEP83, TBCEL, TM9SF3, NR2F2, MFN2, CHPT1, ARHGAP32, NRF1, ERCC6L2, CHMP5, NFX1, SOBP, PPP6R2, HECTD1, AKAP11, PCED1B, PCGF6, ARHGAP35, ORC3, EIF4G3, XPNPEP3, RHBDD1, SLAIN1, SPAG16, SESTD1, NT5C2, HGS, PMPCB, TMEM67, MYH9, CNOT11, AARS1, BTBD7, ARHGEF7, MTUS1, MECOM, NAALADL2, CRK, C19orf47, XPR1, GPBP1, GLG1, RAVER2, HNRNPM, MANBA, UGGT2, CECR2, TSG101, KIF20B, AKT3, ATP5F1B, CAMSAP1, EXOC6, PTPRK, CLNS1A, ARID1B, NAA35, CTCF, DCAF5, TEAD1, CRY2, GPR107, MIB1, GSDMC, FANCB, KIF16B, MKLN1, UBE4B, GSR, CYRIB, TMEM135, RSRC1, FHIP1A, LRRC69, PHC3, TUSC3, USP22, PPP4R3A, MGAT5, ATP2B1, TUBGCP5, ADAMTS19, UQCC1, PC, BAZ1B, IFT38, SLC41A2, PDXK, RBM47, RNF24, RBMS1, RAB23, WAC, MOCS1, DPYD, MVB12B, ZNF451, RC3H1, TRAPPC10, EVI5, MAPKAP1, USP49, MORN2, PTBP2, TRA2B, FGD4, ANKRD11, DDX3Y, CPSF6, SOS1, DNAJC6, NOTCH2, PDK1, DACH1, PKHD1, FAM169A, ZDHHC21, ITGB3BP, UBE2K, ELF2, KIDINS220, TBC1D4, CAMKK2, SMC1A, ACTR3, PTN, ITM2B, TTBK2, GPBP1L1, CCDC66, SMCHD1, RNF169, RER1, CNOT6L, SIPA1L3, TBCK, ANKRD46, STXBP5, CCDC18, PKN2, DHX34, FLVCR1, CEP57L1, GCLM, RBPMS, BBS9, KMT2C, GABPB1, ECPAS, STK38, EMC2, FMN1, AHCTF1, DLAT, TCEANC, SLC30A6, ARL13B, PLPP1, SOD2, RPN2, CHD2, DPY19L1, SPG11, EZH2, PPP1R13L, RAB18, FRMD4A, RANBP2, ZNF516, CCNG1, MAPKAPK5, DNAAF9, LUZP2, SLC30A7, NLGN4X, FOXO3, GSAP, MOCOS, AFF3, FKBP3, ZCCHC8, TACR3, NIPAL1, ITGAL, MTCH2, DNAH14, RBBP8, CNTLN, ZBTB44, ADAMTS17, PAPSS1, AKAP12, CYP2J2, BRWD1, TMCC1, SYNCRIP, MBOAT2, C2CD5, TCF24, AGO2, GAREM1, PLCL2, XPO7, POGZ, MYOF, PHACTR4, CLK1, OLA1, GSPT1, TRIM25, RSL1D1, EPCAM, ABL2, GABPB2, DDX21, DENND6A, NFE2L2, VRK2, NPEPPS, CRKL, RPA1, SLC44A4, CHEK2, KDM4C, CAMKMT, SCMH1, ACTR8, DPP10, SUCLG2, ZHX3, WDR26, ZNF573, SCCPDH, ARL8B, FOXJ3, ITSN1, RESF1, RUSC2, LMBR1L, ZFY, RAB3D, USPL1, NPAS2, VRK1, IFT46, NOL12, KLHL24, KIF23, PPP1R21, TFDP2, RBM39, RAB3IP, ATP6V1H, LCLAT1, ZNF880, IRAK3, MRPS35, ELF1, INTS6L, TBC1D1, TTC6, MLLT1, SECISBP2L, ST7L, PATL1, KMT5B, IL1RAPL2, PITPNB, PTPRA, SCAF8, EGLN1, CCDC14, CLASP2, FOXN2, ZNF148, ASXL1, DHRS3, KANSL2, MRPL22, MPPED2, KCMF1, ZFC3H1, RNF13, MPND, HBS1L, PDE4D, SMO, MTX2, DNAJC5, SPCS2, CAMK2D, WSB1, ANXA4, WDR37, VGLL3, RNF168, ZFAND6, EXTL3, RSRC2, UBAC2, RAD54L2, RHPN2, ZFAND4, PROSER2, C3, ARCN1, TTLL5, GOSR1, SNX5, RAD17, VAPB, TBC1D23, RLF, MARK1, APLP2, RBM26, DENND4C, SLC38A9, AVL9, CHRNA5, FAT3, GRK3, PIBF1, CEP89, NRDC, SAMTOR, EMSY, ZSWIM5, WDR1, TANC1, SUPT16H, POLI, PDE7B, SRPK1, DLG5, ARHGEF12, BROX, OSBPL9, ZNF486, FGD3, NR1D2, RGPD6, PARD3, PAK2, RASGRF2, NAA38, DDI2, MED17, SPICE1, TNFRSF21, ZNFX1, POMT1, ZFHX3, RELL1, CXADR, ZNF730, ABR, CNOT1, BCL2L13, RNPEP, MYO3A, DSC3, SENP5, PPP4R1, ZNF608, MAP3K5, PDXDC1, NCOA6, LNX2, ATP11B, MKRN2OS, LYPLAL1, NUP205, TM7SF3, ZNF701, UBE2D2, TTC7A, POLR1B, TPM3, CLIP2, METTL9, APAF1, CNN2, PKN1, BIRC2, CLASP1, EDARADD, RILPL1, DHX29, ZNF257, USP28, TMPO, FAM114A2, MAP3K1, ELP3, C6orf136, CABYR, PPIL4, SMARCC1, ZNF680, POF1B, ZNF81, MAPDA, CFLAR, RPRD2, AKR1E2, PRPF40A, XRRA1, RAB11FIP2, FBXL3, RICTOR, THRB, NSD2, ABLIM1, SEL1L3, TULP4, MRPS28, CCT3, USP13, RNASEH2B, GLIS2, NEK4, HERPUD2, ZNF423, MED1, PPP2R1B, YWHAE, PEX1, NKAP, TMOD2, TSEN2, HAUS2, GPCPD1, RALGAPA1, GOLIM4, ATG16L1, PDS5B, VWA8, TENT2, NTN4, NAP1L4, IPO11, MASTL, VPS13C, ADAM17, PRUNE1, PARD3B, KDM5B, INTS8, MAP4K3, NEK7, BAZ1A, AZIN1, CEP250, FIP1L1, RAP1B, DYNC1LI1, PPP1R12A, CCNC, FBXL13, SNX25, DOCK1, ARPC2, DHX16, HCLS1, PTGR1, PIGN, ZCCHC2, SEC61A1, PLEKHM2, EHMT1, DDX17, GPC3, ABHD2, MAML2, CCDC91, POLD1, PRRC2C, SPAG1, NMRAL1, TOR1B, MALT1, AMBRA1, TAF2, LMBR1, NSD3, FNDC3B, CREBBP, OPTN, PHF14, CPT1A, LRPPRC, BARD1, CDC42BPB, RHEB, BICRAL, MUC3A, MARVELD2, NAMPT, AGBL3, FBXO9, UBAP2L, MBD2, LRP5, SEPTIN9, RALGAPA2, SLC60A2, DMXL1, HNRNPLL, NUSAP1, TDRD5, NOP14, PCMTD1, PRIM1, ROR1, NAA16, TEP1, PDPK1, CNIH4, REPS1, METTL15, PRMT3, MTMR1, TP53BP2, STX6, ATF7IP, RARS2, SUCO, SBDS, ZNF133, UBE2J2, FOXP1, SDCCAG8, TNKS2, AGFG1, PICALM, DCAF6, ZNF430, SCLT1, TMC5, NARS2, AFTPH, RNF170, SLC4A7, ATXN3, LPP, HEXB, ATP7A, SSR1, PRKCE, ADGRE2, MPDZ, PCM1, KRABD5, EEF1AKMT1, TINAGL1, WIPI1, ZMYND8, SMC3, UMPS, APPBP2, FER, SEC62, SLC33A1, UIMC1, ISOC1, MIGA1, PIK3R3, CCDC126, BRIP1, AXIN1, CKAP5, CTDP1, UTP18, IMMP2L, BCLAF3, SLC4A4, ZNF121, HACE1, HACD1, NAALAD2, MARK3, RHOBTB3, PRORP, EPRS1, CAMSAP2, RALY, PARN, SMAD2, SYMPK, PCNX2, MACC1, ANKRD13C, NCOR2, OPHN1, DUSP16, GAN, BMP1, SLC39A8, AMFR, DOP1B, TEX10, ACTL6A, GGA3, ELK4, CAMTA1, MTDH, CHIC1, TNS3, NPAS3, AKAP13, BNC2, SLC35F5, ATP2B4, IKZF1, RGPD2, WDR33, SETD3, KDM1B, ABCD3, HPS5, PDE4B, SLTM, ZC3H7B, MYO10, ARHGEF10L, TRIM24, DCUN1D4, FAM135A, CCDC102B, TRAPPC8, GCLC, PPL, SCAF11, NIPBL, STAG2, YAP1, LPIN2, GOLPH3L, PGS1, VDAC2, CRBN, SRBD1, ARAP2, IBTK, FUNDC1, G3BP2, CELSR1, CBL, ITFG2, ZNF737, ATP5F1C, ZNF142, NUP54, CARMIL1, SETBP1, DNMT3B, MTO1, INO80, KLHL8, SNX1, WDPCP, UBE3A, PALS1, SLAIN2, RPS6KB1, UBAP2, MAP3K2, SEC24A, PPP6R3, NARF, HABP4, TRNT1, VTA1, PHAX, PBX1, SEMA4B, GNAQ, SAV1, REPS2, PPP2R5C, FRY, TRPM7, MVP, TRUB1, PPP3CC, CSPP1, SMAD3, UBR2, GLS, UBASH3B, SNX13, DNM2, AURKA, FARSA, RALBP1, PRKRIP1, TRRAP, FBXW7, LIMCH1, SMURF2, MAGI1, UBA2, SDF4, DOCK8, CDC42, BLNK, LDB2, KIAA1958, FAM185A, UTRN, LIMK1, SLC9A2, MRRF, GFPT1, KNTC1, MRS2, ZZEF1, CTBP2, CHD1L, ZMYM4, PDSS1, SRCAP, ME2, SEMA5A, ZC3H14, MIER1, SOS2, RPS6KA5, UBR4, CRPPA, ASCC3, PSME3, TNFRSF11A, MRPL2, GMNN, DOCK7, FARP2, DENND4A, KANSL1L, DYNC2H1, APOL1, SLX4IP, AK9, KAT6B, PATJ, NUP43, SOX5, GFM2, OTUD4, SLC25A43, NDUFS1, GATAD2A, TMEM245, BIRC6, PCCA, CDYL, SCARF1, ZNF432, ATP13A3, ITCH, GOLGB1, USP4, SCAMP1, SMN1, GNB1, TMBIM4, CCDC47, PARP4, ARB2A, YTHDF2, ERC1, ZMYM2, CSNK1G3, HSDL2, ZNF644, EVPL, PAPOLA, SPATA22, NOM1, FBXW4, KMT2E, YTHDF3, RAF1, ATL2, SP100, TMEM138, RAB21, ANXA7, MROH1, ZNF485, NLK, MAP3K4, AP4E1, GDI2, DACH2, SUPT20H, BMPR2, PEBP1, CUL5, AP1M2, ABCA6, ZNF566, KLHDC10, TPP2, TRHDE, HPS4, DCAF17, PKNOX1, ARID4A, PTPN13, FOCAD, RAD18, MAP2K5, TGFBR2, OTUD7B, TRAPPC6B, DYNC1H1, EMILIN2, QTGAL, SAFB2, FRA10AC1, CCNB1, CWC27, R3HCC1L, POC1B, ELP2, RIPK1, ATP8B1, RAB11FIP4, DNAH5, PAIP2, CRIM1, FBXO11, LACTB2, SAMD3, CCDC148, IFT81, KIAA1191, RIMS2, PGAP3, FARP1, UNC13C, UBE2Q2, ZBTB10, ANKAR, CCNYL1, PIGP, CLMP, USP31, CSGALNACT2, GLIS3, NCKAP1, CEP295, ESRP1, DDX10, MAN1A2, UBXN4, BTBD10, PTK2, CBFB, HMBOX1, RPRD1B, SORBS1, JHY, RGPD8, TYW1B, STIL, ACP6, PRRC2B, ATP11C, SETX, STOX2, EEA1, ZNF254, TAB2, POLR2A, LCOR, BRD10, SLC15A4, YY1AP1, DHTKD1, EIF4E3, UBE3C, HDGFL3, COBLL1, CLN3, IFT74, NUCB1, PPP4R3B, GOLPH3, ZNF470, MAP2K4, APPL1, PEAK1, BNIP3L, GMPS, TMEM161B, CENPI, RANBP17, CHSY1, GPHRB, PIK3CA, ADAM22, STX17, ELOVL5, DTWD1, KIF3B, PSMA4, CPLANE1, PRELID2, TANGO6, SLC11A2, DIS3, ZFYVE16, LRRC37B, LONP2, NUP98, STX5, DOCK5, KAT6A, CHD9, CDC42SE2, PSEN1, MBTPS2, SEC63, CSRNP2, C1orf50, SLC25A30, CMPK1, SIAE, ERMARD, CFAP44, CDKL1, GLB1, SMYD2, BPTF, SLC44A3, USP9Y, MINDY3, TC2N, TPST1, PSME4, DTNB, PITRM1, SS18, PHACTR2, CASK, ZNF823, TRIM2, NSUN2, TEX9, TMEM181, SEMA3C, PRDM2, GTF3C2, IGF1R, ZC3H11A, METTL6, POLQ, PPWD1, TMOD3, TAOK1, AFAP1, LRP6, CCNI, RPAP2, SENP6, TMEM117, RNF111, NEK11, CCSER1, MTRF1, CHAF1B, EPSTI1, CACTIN, ATP23, UBR3, ZNF518A, SLC5A6, VCAN, UQCRC2, SLC35A3, MRPL3, FBXL17, ITGAX, RAPGEF5, CEP85L, NUDT9, ZMPSTE24, UBN2, NDFIP2, USP25, WDR41, ZBTB35, TMC7, CD44, MYSM1, TIAM1, COG3, ABCC4, CDK14, ATE1, EDC3, BTBD16, FUT8, EPB41, SGO2, ZCCHC7, MMP12, STXBP3, CHD1, RELB, DYNC2LI1, AGGF1, FAM193B, KMT2A, TGFBR3, TCEA1, ATG7, CUX1, TENT4A, FAR2, PLEKHA2, FNDC3A, DLG1, CPNE3, CHD7, ZNF208, PNRC1, LZIC, PDLIM5, ERICH1, AP1G1, PHF3, HAVCR1, LEPROTL1, FHIT, NR3C2, LIPH, FAT1, PEX13, TBC1D31, ACIN1, FAM13B, TXNRD3, RIC3, TXNDC16, TTC28, ACSM6, OXNAD1, SRSF4, GNL2, ZEB1, FUT9, KREMEN1, PGAP1, ADPGK, NEBL, RBM5, CLIP4, SLC37A3, HSPA4, EPS8, ZNF398, RB1, VMP1, TBCD, PAK1IP1, TCF20, TPRA1, WDR59, CD96, KDM6A, BBS4, UBQLN1, GLT8D1, PDE8A, SNX31, ZSWIM6, B3GALNT2, OGA, TTC8, KANSL1, AATF, ILRUN, EFCAB13, NAA25, LSG1, RNF149, BCAR3, ARSL, B3GLCT, TGS1, KCNN2, ACTG2, TTC3, SKAP2, PHIP, TNPO3, NADK2, STAMBPL1, VAV3, HAGH, EPB41L5, LIFR, GARNL3, SPPL3, CEP85, SLK, ABCC1, SLC45A4, MED12L, PIR, SEC24B, ELMOD3, LIN28B, RCAN3, MLLT10, MIMS1, AEBP2, LNPK, BRAP, NIPSNAP3A, SOX13, SCN11A, USP6NL, STK24, GSDMB, PPP2R2B, DYRK1A, ADARB1, FCHO2, OXSR1, IPO7, TMEM59, TBL1XR1, POLR3C, ATM, ZMYND11, IDE, CNTROB, EVC2, NBPF1, GTF2I, ARPC1B, SNX27, TOP1, TRPS1, MOB1A, MYO6, XPO1, HMGCS1, EP300, G3BP1, AMD1, MTR, ANKS1B, SNTG1, AKTIP, DHDDS, TNPO1, VIRMA, ZNF426, ARHGEF28, DEK, CBR4, ZNF98, CLPX, TRMT2B, RBM41, ST3GAL2, STAM2, FIG4, ZNF362, ARFGEF3, DZIP3, STARD9, SORT1, GRB14, HK1, DTNBP1, LMF1, YAF2, VGLL4, UST, NAPEPLD, FLNB, SH3GLB1, ACER3, WDHD1, MRE11, TBC1D32, TMEM184B, GTF3C3, GPLD1, XPO6, STN1, FBXL5, ADK, KPNA5, P4HB, TACC1, PPFIBP1, ZBTB20, SFMBT1, POM121, MBTD1, IRAG2, DCBLD2, SMARCD1, PRCP, SPIDR, NDUFA10, NNT, TASP1, REV3L, CEP162, CFAP300, RASEF, CARF, ARFGEF1, SEPSECS, AGTPBP1, PPIP5K2, NMD3, LSM14A, AASS, GAS2L3, PLXNC1, FAF1, CPQ, RMDN3, RNF19B, GSK3B, DGKE, FTO, CASP8AP2, IKZF2, ARHGAP5, PLIN4, HERC1, ARIH1, AHR, NAA15, FOXK2, CNOT2, QSER1, DPP3, BCL11B, SPATS2, FAM193A, SMARCA5, SDHA, LYN, EFR3A, ZNF462, DYM, CDYL2, CWC25, ILKAP, RUFY2, MED4, SMARCA2, MDM2, PEX6, ZDBF2, NEDD9, CDC14A, APOOL, TMEM154, QKI, KIF5B, USP33, NR1H4, LIMS3, ANKMY2, UBC, MTCL2, GRHL2, RAPGEF2, CD2AP, ZNF649, CMTM3, OXCT1, CEP57, NAB1, SIPA1L2, PTPRB, ERGIC1, PPFIA1, AP3B1, NCALD, GANAB, ETFA, ETV6, EIF3H, TET3, SNRNP48, RAB3GAP1, ADAMTS6, IFNAR1, SUZ12, SYPL1, PHF7, MGA, SNTB2, NT5C3A, RGL3, CBLC, ATXN7, TDRD12, NHLRC2, TMEM87A, INTS2, ACOX1, EIF3B, VPS36, ZC3H12C, TFEC, ACER2, MAN2A1, BTAF1, PAN3, NEDD4L, NEK9, SPATS2L, ATF6, MRTFB, SUSD1, SCNM1, METTL8, SRPK2, DPP8, TIMD4, SEZ6L2, TSGA10, RNPS1, SIRT5, CSNK2A1, ITGB6, ZNF532, SHKBP1, SLMAP, PITPNA, NPLOC4, NAXD, SLC25A26, RANBP9, N4BP2L2, TTC17, VTI1A, EPS15, VPS13D, RAB7A, RHOT1, RBM6, ACSL3, EEFSEC, ATR, MAML3, SYNE2, NCOA2, CDIN1, DDX1, DOCK11, PTPRR, NUP35, L3MBTL4, IKBKB, TJP1, PDIA3, RIMS1, LARP4B, FAM20B, MGLL, NDUFS4, DIAPH1, LYST, EZH1, SPAG9, CALM1, NUCKS1, MAP7, THOC2, PRKACB, UBE3D, ZNF652, MFN1, RBM33, FBXL4, AGO4, PARPBP, DCP2, KHDC4, DNAJC3, PLOD2, C1orf116, PPP2R3B, THSD4, PARP12, FDFT1, NF1, HMGCL, PTPN22, THAP4, ZDHHC4, ZNF90, KLHDC1, ZZZ3, TRIQK, MCU, PDCD4, STRBP, DENND1A, SLC39A10, EHBP1, MAPK1, GPD1L, NPAT, CCAR1, KIF27, TUT7, HERC4, UBXN2A, ADGRA3, TBC1D30, MAP4, DENND1B, TMTC1, SLF1, PDSS2, DERL1, CEP128, GRB10, CEP350, EGLN3, IPO9, LCAT, CEP192, USP8, UBE2E3, SLC25A16, REV1, ABCA10, PIKFYVE, ZNF562, BRAF, PRKAR1B, EIF2S2, ACBD6, NASP, SIRAL2, ASH1L, ZNF44, ITPA, TENM3, HMG20A, PMS1, IFT88, NCOA1, SETDB2, SHOC2, ZBTB46, EML5, OASL, RARS1, NUP153, PI4KB, PSMB1, MIPOL1, RNF213, NSD1, TDRD3, MORC3, FANCI, MTCL1, TMCO4, AP5M1, FAM120A, ATAD1, ZBTB1, OBI1, TBC1D22A, DHX35, FOXN3, MAST4, RNF10, SSBP2, RSBN1L, UPF2, RAB11FIP1, NOX4, TTC39C, CEP290, CDC123, NCEH1, PRKCA, MARCHF6, ANKRD17, HIBADH, RBM23, TMEM106B, RIT1, PRKDC, ATF1, KIAA1217, PARP14, HIPK3, HTT, STAM, GINM1, HYKK, VPS35, CTTN, CCSER2, UBTF, MAP9, NFKB1, TRIP12, SHPRH, ACAP2, CREBL2, RACGAP1, RYK, ALG8, DOCK6, CTPS2, TFRC, TASOR, NDUFB2, TMEM41B, SNX11, PHF21A, DDHD2, CCDC138, RAD23B, ZDHHC20, ABCC5, USP42, ZMYM5, CBFA2T2, RNF38, USP30, XRN2, MUC16, ORC4, ZNF561, SPAST, CCDC90B, ZNF827, LARP1B, LRCH3, CCNT2, PLEKHM1, CSE1L, SLC22A23, CAMLG, NEMF, HAUS6, SVIL, ITGA7, IGF2R, UGP2, PARP8, NUP107, CCDC9, MARK4, CUL2, NAE1, PABPC1L, SMAD6, HACL1, AFDN, CDK17, ANP32E, CDK19, PHF20, CNOT10, USP40, ZNF732, TTC13, EPB41L4A, CYP24A1, BANP, LRCH1, ZNF33B, EIF4B, TRIM37, RBL1, DYNC2I1, HP1BP3, MTMR14, FBXO7, BACH1, CYP2C19, PPM1B, RPS6KC1, GPHRA, PTTG1IP, CCDC125, ATRX, HMGCR, SLC16A10, UBR5, ADAM10, HPCAL1, UBE2R2, MCCC1, DCTD, HOOK3, PLPBP, ERBB2, USP46, ZC3H13, CCDC7, AKAP9, ACACA, VAMP3, BOD1L1, ATXN2, CREB3L2

Column: Table_1.XLSX-circ2Lin_ratio_significant-107_unique_host_genes_where_circular-to-linear_ratio_is_significantly_ANOVA_different_between_NMIBC_tumour_grades
Caption: levels of expression between the tumor grades (set “differentially relative expression of circular RNAs,” **Supplementary Table 1**)  Click here for additional data file
Genes (102): STIL, ANP32E, ARHGEF10L, ABCC4, CLK1, ASAP1, FBXW4, ARB2A, ZDHHC21, TTC13, RBPMS, ZNF561, KIF20B, OGA, SPAG16, STN1, POLQ, MASTL, SGO2, RBL1, CCSER1, ABLIM1, CEP128, ITGB6, CHD9, DHRS3, FARP2, ARHGEF12, SMAD3, NCAPG, MAML3, BMPR2, NUSAP1, MYO19, DEK, CYP24A1, CDKL1, ZBTB35, POLE2, DST, USP40, FANCI, MCTP2, MVB12B, MECOM, OXR1, NEIL3, WDHD1, HMGCS1, CHAF1B, TMPO, UBE2E3, MAP3K5, TPX2, PTPN12, SKA3, SMAD6, AURKA, ARHGEF28, DGKH, BTBD16, TRIM2, PGAP1, TASP1, CENPI, NSD2, PRIM1, SPATA7, CCNB1, FAM117B, NASP, RAD18, DNAJC2, VWA8, EZH2, PARPBP, TOGARAM1, ATAD2, PATL1, KIF2C, ECT2, DNA2, SEPTIN10, SORL1, TPM3, MYO3B, ACTR3C, ZBTB44, CEP72, MIPOL1, TRIP12, KIF23, NFAT5, RGL3, BCAS1, FANCB, IGF1R, RACGAP1, NEK1, ZNF33B, BAZ2B, TOPBP1

Column: Table_1.XLSX-Overlap_between_gene_sets-143_genes_diff_exp_at_mRNA_level_AND_have_circRNA_detected_in_1_sample_s
Caption: levels of expression between the tumor grades (set “differentially relative expression of circular RNAs,” **Supplementary Table 1**)  Click here for additional data file
Genes (142): ITGB6, DEK, TOPBP1, STN1, SGO2, MYO9B, SEMA4B, CLK1, VRK1, TPX2, BAZ2B, CHD9, MCTP2, POLD1, NDUFA10, POLQ, MASTL, CYP24A1, FANCB, DST, TRIM2, RACGAP1, PRIM1, DGKH, RBL1, KIF20B, RHBDD1, LONP2, SORL1, NEIL3, MYO3B, EZH2, FAR2, SMAD6, ABLIM1, EIF4B, SNX14, SLC5A6, STIL, FANCI, MAP3K5, IGF2BP3, DHRS3, PTN, P4HB, POLE2, HMG20A, MYO19, CREBRF, BMPR2, ATAD2, GFPT1, TPM3, NCAPG, SNX1, TRIM37, GNL2, TOGARAM1, GCC2, DNA2, USP40, CENPI, RAPGEF2, IGF1R, CEP85, ARHGAP29, BRIP1, SMC1A, RANBP2, SCNM1, NFAT5, ORC2, TMPO, FARP2, BTBD16, CDKL1, WDHD1, KNTC1, HP1BP3, THAP4, TRIP12, MECOM, HM13, USP14, DNMT3B, MTCL1, RAD18, ZBTB44, ZNF561, TASP1, HMGCS1, LIN28B, FAM117B, NLGN4X, CCNT2, NCEH1, TRERF1, PATL1, PARPBP, ZGRF1, SMAD3, ARHGEF28, ZNF33B, SANBR, MAML3, PDE3B, SUZ12, CCNB1, SRGAP2, AURKA, CBR4, ELP2, AKAP13, NAP1L4, SLC16A10, CEP128, CEP72, ANP32E, PDSS1, STK3, NSD2, CIRBP, FBXW4, VWA8, ARHGEF10L, PHF20, ZNF516, MVB12B, BARD1, NUSAP1, PAPPA2, ABCC4, KIF23, ECT2, SKA3, UBE2E3, KIF2C, AASS, ARHGEF12, NASP, FBXO25, CHAF1B

Column: Table_1.XLSX-Overlap_between_gene_sets-83_genes_diff_exp_at_mRNA_level_AND_have_circRNA_detected_in_1_sample_s_AND_circ2Lin_ratio_significantly_different_btwn_grades
Caption: levels of expression between the tumor grades (set “differentially relative expression of circular RNAs,” **Supplementary Table 1**)  Click here for additional data file
Genes (82): ARHGEF28, PATL1, KIF23, MAML3, RBL1, MVB12B, CENPI, FANCI, IGF1R, ZBTB44, FANCB, PARPBP, ATAD2, CHAF1B, SORL1, SMAD3, MYO19, BTBD16, MCTP2, SKA3, TOGARAM1, ZNF561, NSD2, TMPO, CEP128, NCAPG, PRIM1, KIF2C, TOPBP1, HMGCS1, NEIL3, TRIM2, MASTL, ZNF33B, ARHGEF12, NUSAP1, DEK, MECOM, UBE2E3, DNA2, CEP72, EZH2, CLK1, MAP3K5, TPM3, ABCC4, ITGB6, ANP32E, DST, ECT2, NASP, VWA8, TASP1, CHD9, BAZ2B, POLQ, DHRS3, CYP24A1, WDHD1, POLE2, CCNB1, KIF20B, STIL, FAM117B, STN1, TPX2, SGO2, DGKH, AURKA, USP40, SMAD6, RAD18, FBXW4, CDKL1, FARP2, ABLIM1, BMPR2, NFAT5, RACGAP1, MYO3B, TRIP12, ARHGEF10L

Column: Table_1.XLSX-Overlap_between_gene_sets-24_genes_NOT_diff_exp_at_mRNA_level_AND_have_circRNA_detected_in_1_sample_s_AND_circ2Lin_ratio_significantly_different_btwn_grades
Caption: levels of expression between the tumor grades (set “differentially relative expression of circular RNAs,” **Supplementary Table 1**)  Click here for additional data file
Genes (20): NEK1, PTPN12, PGAP1, OGA, SEPTIN10, ZBTB35, DNAJC2, BCAS1, ACTR3C, MIPOL1, SPAG16, ZDHHC21, ASAP1, RBPMS, ARB2A, SPATA7, CCSER1, OXR1, RGL3, TTC13
